Paper: PMC8685415
Source: Rummagene, which extracts columns of genes from supplementary tables. Genes are given as human symbols even where the study used another organism, and not in the table's order.

Column: Table5.XLSX-Sheet1-List_of_transcripts_conserved_sperm_trancripts_Bianchi_et_al_2021
Caption: Click here for additional data file
Genes (1563): PRAMEF25 RNF40 MYLK DKKL1 DRC8 AKAP13 RABGAP1 DLGAP4 ARID1B GAK ZFC3H1 AP5Z1 USP4 KIF1B ILF3 NLK IFNA10 SERBP1 VN1R4 ATP9A COL17A1 SLCO1A2 SEC31A HYDIN HECTD1 CLPB DES ITGA5 ARFGEF2 PLEKHA3 UBAP2 CCT5 SLC38A2 LUC7L3 CHFR TARS2 USP12 WASF2 UBE2H TLE3 PRDM2 IST1 DNAJC1 EPAS1 ANKRD27 UBE3C AKR1C2 PRAMEF9 LPIN1 HERC4 AFDN MACROH2A1 NFRKB RNF19B PICALM EIF2S3 TTC3 BNIP3L EMC10 IFT172 VMP1 TTLL3 OR5B3 EIF3A ING3 PRR30 MMS19 CABIN1 SLC25A3 SUGP2 DHX8 ALKBH5 IPO5 PRAMEF14 SETX CWC15 AGFG2 BIN1 PTP4A2 FAM193A KPNA6 NEURL1 ACTR10 ADGRL1 DDX3Y KRTAP4-5 NEDD4L CYP3A4 APOL3 MYO9B IFITM2 RUNDC3A MT-CYB CCDC47 DNAJC10 DYNLL1 SON TCF25 DNMBP CHP1 CSAD TRAFD1 RALGPS2 PPP1R37 SPN PCCB SEC14L2 CD300LF CD47 PIK3R1 EIF2AK4 ULK2 LMBR1L ACSL1 PPP6R2 CES2 CAPZA1 FUBP1 CEACAM5 PPM1H RBBP6 TRMT1 HLA-E MBD3 AKR1B10 PPIG ALDH6A1 UNC13B OR5P2 TBX3 IFNA2 H1-7 BAG1 NASP PTPN13 DYNC1H1 MAPRE2 OR8K3 UBR5 FAM193B DAB2 PLCB4 PDE4A CUL9 GCN1 TPI1 GAPVD1 DST MED15 CPEB3 TAF3 RCN2 TMEM248 FN1 TENM2 FUCA1 ARGLU1 POTEB3 RAC1 HERC2 SDCBP YWHAB POTEE FAM227A NFIA ADD1 UTP20 AFF1 RELCH MAP3K3 VDAC2 KIAA0319L ATRN DPYSL3 EVI5 CNTRL CRISP2 DNAJC4 TMPO NDUFS5 SLC60A2 ACAT2 CDK17 NIPBL DAPK1 SBF2 COPA CATSPERG ARL4D IGFBP5 SMARCE1 ALK ARAP1 ITSN2 UBE2R2 CNN1 ARHGEF2 MLLT10 PPM1G RPL3 BAZ2B PHIP BRPF1 POTEM PI4KA PCNX2 NEB DDX3X COL1A1 COG4 INSIG1 TSSK6 PIM1 DNAJC2 DHX30 TRA2B CCDC7 POLDIP3 TMEM191C EIF5AL1 ALPG ASH1L LETM2 ZC3H15 HMGB2 SMARCA4 DYNLL2 USP42 ACTB SECISBP2 PRAMEF12 FOXP1 UGGT1 STIM1 LDLR DDB1 DEGS1 RBPJ RPS21 MT-CO1 MROH7 KRTAP10-6 ACLY YTHDF3 NUCLEOLIN FKBP2 MFAP3L TUT7 PRAMEF17 MDM2 AREL1 DHRS7 NDEL1 LLGL2 FBXW12 MKNK2 CALD1 CCDC91 PRM2 CSNK2A1 KALRN PHC1 NR2F2 POGZ DNAJA1 WDFY2 FLYWCH1 PRTG ATP6V1A USP9X EPRS1 C12orf43 SLC44A2 GOLGA4 GIGYF2 RDX HMGCR USP24 SYCP3 MYH14 ZC3H18 TRAK1 KDM5A EXD1 FAM229B SRPK2 PABPC1 SMG7 CALR ZCCHC7 TPGS2 SRPK1 MATR3 NPHP1 GLYR1 RUFY3 SIX1 IQGAP3 WDR1 NF2 MIEF1 NDFIP2 TCF3 G6PC3 PCMTD1 SPATA7 INTS2 CRLF2 SUPT20H MXI1 RPL35 STIM2 DPF2 NSD3 MYCBPAP GZMH TMEM94 CRACD TOR1AIP1 SORT1 TRAPPC9 SLC8B1 CPSF6 TSN SLC68A1 MYH7B PEX7 IFNA7 NUP50 SLC35F2 SFSWAP ITPKB TRANK1 DDA1 USP32 MAP4K3 COL13A1 ABTB3 WARS1 CAMK2B ATP6V0A1 UBE4A USF1 MEI1 PHF20 PIGS CSDE1 EIF4A3 IFITM3 BCL2L15 ABCF3 ZNHIT1 SULT1A1 SRSF3 SVIL DOT1L POTEA DDX17 GLDC DBNL CCAR1 PICK1 ATXN2 MFSD11 PLBD2 UBE2D3 G3BP1 LIPE IFNA14 APOL2 TP53BP1 RAB11FIP4 CATSPER2 AKAP1 ZNF34 DHRS3 SYF2 PAQR7 KIF2C CTNNA1 GLRX2 DENND2A GPATCH8 LAMC2 VWF LARP1 CALU SLC12A9 ZFR2 ARPC2 OSBP2 CCNL2 LRP4 YIPF6 FCGR2A KANSL3 EP400 NUP210L LTN1 INTS4 RBCK1 SOS2 TENT2 TENT5A SSRP1 RAD23B UBN2 IRAK2 POU2F1 MAP2K7 TTC21A NBR1 APAF1 CEP63 FANCE LARP7 ZNF592 SPATA3 PPP6R3 MYO18A SPINT2 SLMAP MICALL1 CLASP1 DPF1 TRIP12 LIMA1 ELAVL1 HOOK1 CDH1 PCNT PUM1 DAG1 MAPK3 ZFR EIF2B4 FANCA PPP2R2B TSC2 PDCD4 POLB TRIM5 ERN1 NSD2 DNAH2 RPL23 ZNF780A SDK2 GOT2 SNRNP200 ZNF845 MTHFD1 SPOCK2 LRRC1 DNMT3A GCDH CBR1 CST3 KIAA1671 AFF4 ASPSCR1 CEP250 VPS39 CABYR PLPP2 OSBPL2 DNAJA2 BPTF NUP153 EIF3D GSN TTC7A MTHFD1L MAGI2 SPRYD3 DOCK6 CAPZB RCC1L KHDC4 DSTYK EIF3B KIAA1217 ISOC2 AGPAT3 TNFRSF10B ZNF740 TES MAP6 PTPRJ CACNA1A AMFR DNAH17 SND1 SLC35B1 TOMM22 PILRA SRP68 IQGAP2 CYTH2 CC2D1A LRP5 TECR PROM1 RHOT1 BSPRY RUNX1 ACOT1 RPLP2 ZFHX2 ITSN1 CAP2 AHCY TCOF1 NUP98 INO80 NPTN XPO1 RHOBTB1 GLRX NUDT4 SLF2 URI1 CUX1 KDM6B ACAP1 ATCAY KIDINS220 ABCA1 PRAMEF18 ATP5F1B DYSF SERPINA3 TSPAN12 CYP3A5 ABLIM1 NFAT5 SPIN2B ELF3 PLEKHB2 RBM28 MSI2 SPAG9 RBM5 FBXL20 EML3 DAAM1 SERPINB9 IFT140 FBN2 CSTA GTF2I SLC3A2 THOC2 NPEPPS GTF2F1 POTEG KLF6 ZFYVE27 FANK1 HOOK2 RPL13 TECPR1 TFAP2A SYT12 CD209 LRRC28 PPP1R9B TRIM35 MTMR4 PTPN3 PRAMEF10 CEACAM7 SEMA6B ARIH2 ATP13A2 DNMT1 MYO15A IFNA6 YY1 SLC26A8 RDH16 TMT1A SUPT5H CPT1A BIRC6 TNRC6A ZC3H13 B3GAT3 MYCBP2 VDAC1 GANAB KMT2D USP6 ATP2B4 CHL1 HABP4 TGOLN2 GATAD2A NCOR1 ATG2B PDCD11 TRUB2 STC1 CLASP2 PSIP1 IFNA1 L3MBTL3 TRIM8 ACOT2 IK CIT HLA-C OTUB1 ANKRD12 HLA-A MED13L ATP9B CLMN KRTAP10-9 PSME4 NUCKS1 PROSER1 DNM2 VAMP2 UBAP2L SLFN5 ANXA2 RALBP1 ACOX1 MTOR TSKS JPT2 FGFR2 CNOT1 SENP2 HNRNPK GOLGB1 SPOP CACNA1D MTUS1 SPINT1 ATP6V0A2 TOX4 MAPK14 APPBP2 TM9SF3 ZC3H7B INTS6 ADGRG1 CLIP1 VASP YWHAG DPP9 ARHGAP32 ACVRL1 RELB TPR SCD PHYH PAFAH1B1 GPRC5C SMARCC1 KDM3B DYNC1LI2 ABCC5 LRP2 KRT8 GLG1 RANGAP1 KIFC3 SRCAP PPIL2 SH3KBP1 RARA PABPC4 TNP1 DSTN CNP DSP TRAM1 GNAS ECPAS ANXA4 POTEI MLPH NFKB1 CUL3 CCT7 PCBP2 CEACAM4 PREX1 KDM4B SZT2 CNDP2 ERP44 ZFP91 TMED2 RBM26 TYW1B FTL UTRN SIN3A NAA15 LRP10 ADAM9 PPARGC1B MANBA UBFD1 BOD1L1 THRAP3 PLD3 STIP1 TCERG1 OTUD7B PBRM1 HAVCR1 CSK PRL ZNF429 ITPR1 ZFAND3 ATXN2L RPN2 USO1 DZIP1 GGA1 SPTAN1 SAFB TRIP11 HADHA MAP3K5 MIDN CLASRP WDR70 SLU7 CCDC80 PLEKHA4 CALM1 PRKAR2A CAMKK2 MYO5B IVNS1ABP BUB3 FGFR1 NUP205 CTBP2 MT-ND2 PSMD9 ADD3 HIVEP3 SIPA1L3 DGKZ SRP72 SNX8 RBM39 MAP7 WDFY3 PAN2 TAX1BP1 EXOSC10 TULP3 SPTBN1 CLOCK ARID1A AGAP1 HP1BP3 TET2 POTEF WNT5A ZPR1 LAMA5 RANBP2 ZNFX1 FRYL TAOK3 SORBS2 UBQLN1 IFNA21 NCLN TM7SF3 SMC4 IQGAP1 PTPN11 RPL28 BRD3 CBX6 MAU2 CYP3A7 EFTUD2 BCLAF1 ZC3H7A SRRM1 GALNT10 TSPAN5 DNAJC21 STAT3 DNAH8 DNAH7 LETM1 STAT2 ZNF532 ANKRD13D RPL39 CFLAR C1S ANK3 TTF1 TIMM44 SH3RF2 ZC3H6 EIF4E HLA-G RBM25 NSD1 MORC2 CTDSPL PPP1R12B EIF5B DIABLO LTBP4 ANKFY1 KDM5B MAN2B1 CLK1 ACE ATXN7L3B UPF2 TFAP2B CAMSAP1 CD59 SCPEP1 DNAJB6 KRTAP10-4 CMIP JUP TMBIM1 FADS2 WBP1L RASSF3 MACF1 MTA2 MYL6 ZHX2 PPP1R2 KARS1 LIPG HIP1 RFC1 FADS1 ANO6 ELK4 SHROOM3 DIP2B MARK2 EMC1 SRSF5 ZC3HAV1 FRY RFC2 PKM ATP1B3 UQCR11 LCP1 AMBRA1 ZFYVE26 KCP ATP2A2 HUWE1 CYP3A43 VPS13D HDLBP MT-ND1 AKR7A2 DLG4 ESRP1 SLC25A44 ADGRE5 CYP4F2 CARHSP1 KPNB1 BCR SUSD6 DIAPH1 GLUL CHD5 ARHGEF12 STT3B BRD9 SPAG6 UBTF WNK2 NTRK2 GOSR2 PRRC2B PUM2 ZNF292 EIF4G2 PIP5K1A ATP8B3 UBC ASCC2 KMT2A PRAMEF4 BCAT2 CGNL1 CPM MSI1 LRRK1 COX5B SMARCA2 TRIOBP TAOK2 RIOK3 KLRB1 CDK10 THOC5 ITGB4 SF3B1 ALPI SPATA31D1 ACIN1 SAMD4A PROCA1 SATB1 CLPTM1 PRAMEF19 ARMC9 HLA-F EFCAB6 PYM1 KLRC1 ZNF706 AP2M1 RTF1 BRAT1 SMC3 FIS1 FXR1 OSBP NAV2 PDIA4 TPM3 SPATA18 FRAS1 CEP164 XRRA1 MT-ATP6 RUNX2 BTF3 TNRC18 BZW1 KIF13A PABPN1 CACNA1B GPI POTEH MROH1 UHRF1 VASH2 TACC1 MAFG TMEM59 EIF1AX SF3A3 HDAC5 NONO NOTCH3 PEDS1 RERE SMARCD3 DCN SRRM2 CCDC191 STRN4 KDM2A CYP2C8 PLB1 WNK1 MT-ND5 R3HDM2 SPTBN4 SMC6 MAP2K2 SGTA CNOT9 BLTP2 ARHGEF1 ARHGEF40 RPS15A GLUD1 CFAP251 AARS1 SULT1A3 RNF8 MOB1A CDR2L KRTAP10-11 SF3B3 CAPN2 SKP1 MYH3 EMB PSEN2 RBM6 CAVIN1 MKRN1 SFI1 TMBIM6 DNAJC7 PITX1 GIT2 ADGRG2 TMCC1 PRPSAP1 TNPO1 MAPK1IP1L ANKRD13A STARD7 SAFB2 DDX55 COPZ1 SCML4 SLAIN2 USP34 TNS3 ZCCHC8 ESPL1 MT-ND4 CD164 HEXIM1 SLTM CSNK1A1 ALDH2 CEACAM21 PRAMEF5 TRIM14 AKT1 LRBA NXF1 NCOA4 MED19 TMED9 TRAIP CKAP5 TIMM50 ACACB SPATS2 IFT122 CNN3 CEP295 P3H4 EIF3L HECTD4 RPS20 CDC37L1 DEPDC5 ETNK1 CTNS CDC5L SPEN ADGRL2 SPAG17 STK11 TACC2 NOTCH1 CIRBP GLB1 PRPF40A PNISR PADI2 ZBTB20 AHDC1 PRAMEF20 ABCD3 KLK3 SNX1 HIPK2 ATP1A1 ALS2 ALPP JAG1 ZNRF1 TMEM183A PLCG1 BASP1 ELN CSMD2 ZFHX3 RNF157 BLTP3A RSBN1L ERBB3 PLEKHA5 APOL1 MYO9A TNRC6C CASC3 ATL3 TNFRSF10D RHPN2 RIMBP2 SEC16A MARCKS FLT1 ALDOA BAP1 OR2AG1 HMGA1 ST13 RPN1 VGLL4 TJP3 RALGAPA2 TM9SF4 OR4C15 MT-CO3 TNRC6B NUMA1 LRP1 PLPP3 HNRNPA2B1 RB1CC1 ATP6V1D TBC1D17 PLOD1 TCIRG1 MGLL MDN1 MADD MEGF8 CEACAM6 ABCB9 ASXL1 PRAMEF1 NCOR2 POLR2E TYW1 ZNF274 CARMIL1 NDUFA5 MXD4 AKAP8 HERC1 HNRNPA3 XPNPEP3 CYP4F8 IGF2BP1 NUP188 ADGRL3 SPG7 PIK3C2B DOCK7 CHMP3 AHCTF1 GARIN1A TNPO2 AHCYL1 GTF3C2 SGSM2 ANKRD17 ERLIN2 CREBBP ELAPOR1 SEC14L1 CDK5RAP2 ODF2 SDHA DNPEP GART U2SURP DPYSL2 ARNT BCAM CECR2 AXIN2 EIF2AK1 FKBP5 TLN1 HEXA DDX46 SPINK9 GIT1 RNF138 PRPF6 TRIM71 PILRB PRAMEF2 ZC3H4 NUCB1 SSR3 BRF1 IFNA8 USP47 SULT1C2 MPHOSPH9 LDHA PDGFRA CHD3 PRMT7 RYR1 QRICH1 SART3 SULT1A2 KIF13B CLSTN1 GABARAPL1 EXOSC5 NDUFV3 MAF SMARCC2 RYR2 MYOF PIGP FOXN3 ELOF1 POTEJ CUL5 COMP MYO3B WTAP FLNB THRB USP36 MARK3 GATA3 PAXIP1 RRP12 CHD6 PAPOLA RNF10 NUCB2 CYSTM1 EDEM2 TMEM191B DAZAP1 PSMD11 RNF216 UNC13A SCARB1 HSPG2 CNBD2 SPIRE1 ERGIC3 GRHL2 DCUN1D1 AOC1 WWC1 SEC63 HIPK1 KLHL2 SFT2D2 CTC1 CUX2 JARID2 TRIO IGF1R AACS ACTN1 HSPA5 GNB1 RAB5B HM13 CLTC POU2F2 ATP2C1 RPLP1 SUN1 MT1X PRICKLE1 FCSK SRSF6 PRSS3 TRPM4 SRSF11 RABEP2 MYH10 UNC45A PRKCD IGF2R ATAD2B FUNDC2 OXR1 NUP214 SIDT2 CLINT1 RYR3 HSPA4 OR2T29 SASH1 EIF4G3 LIMCH1 USP7 CCNI GPD2 HK2 NCSTN FBXO42 RAB7A HNRNPUL1 RACK1 SMOX ARID4A SMPD4 SEMA4D ARPC5 MEX3D ACSBG2 STOX2 UBR2 SBNO1 CSRP1 DOP1B FKBP1C KLF9 TTC28 ANAPC5 ABCA3 MAP1B PHACTR1 RBMS3 SERPINB6 LRRC57 NUPR2 ZFYVE1 DHDDS STAT5A UBR4 PDPK1 PPP1R9A COP1 ATP13A1 HSD17B12 SF3B2 ARHGEF28 FHAD1 ZZEF1 ALDH1A1 ABCC3 PARD3 CHKA SLC7A1 ANKRD11 ASL CCT3 AMMECR1L ENTREP1 STXBP5 PCSK7 CDS1 MFN1 PPP1R12A AMD1 GON4L TOB2 ITPR3 PRR14L DNAJC11 CHD4 CHD7 SLC13A4 GSR APLP2 GRIPAP1 KPNA2 YLPM1 MXD1 FNDC5 PPFIBP1 ERGIC2 STT3A FOXC1 ERI3 IFNA5 RPS19 FMNL3 PHGDH MIER1 KNTC1 EPHA10 RPL14 RPS23 YBX3 HMBS LIG3 KTN1 SYMPK ARPP19 VANGL2 AK7 AKAP12 APP BAZ1A USP2 SPAG5 GM2A TRIP4 EIF2S3B C6orf89 AKR1C4 HMGB4 SORD HTT GPATCH1 NPLOC4 ENO1 BRWD1 SIPA1L1 CEACAM1 BAZ1B TEP1 CCDC88C FCGR2C CEP192 USP54 RBMXL1 MT-ND6 BAZ2A PRKACA DYNC1I2 SOX9 HNRNPM CEACAM8 ITM2B LMO7 FRMD4B SH3RF1 NID2 MAP4K4 LAPTM4B COL16A1 SP1 TRIM41 VN1R5 GLE1 GSS APOL4 MVP NLRP4 RNF213 BRPF3 ADAM7 KRTAP9-1 NUP155 LYPLA1 STAG2 SETD5 OSBPL8 PPM1A KCMF1 LILRA5 NAV1 MLEC CA2 ITGB1 CHD8 LUC7L OSBPL10 ALYREF SMG5 NFX1 TXNRD1 LPP TRAPPC10 MCM3AP COPG1 DNAH6 KIF17 QSOX1 C2CD3 CEACAM3 SGMS1 ZMYND8 GBF1 SNX17 FUT2 ACSL5 OSBPL9 EIF5A PSMD1 RPS3A SAMD4B FAT1 COX7A2L PTMA PRAMEF15 CLEC2D REXO1 DDX5 FAM13B ESYT1 FUS CDK12 RBM8A CCDC88A PER3 ENTR1 SPIN2A CLIP2 ARHGEF11 POTEC KMT2E DAP3 CLK3 ARPC1B SSR1 CKAP4 PRXL2A CHDH EPN1 PSAP PTPRF PHF14 CHD2 LILRB4 UBL5 TLE2 SETD2 CFAP97 SEC24C NHSL1 CDV3 KIF1C BAIAP2L1 CAD KLK2 OSBPL1A ARL4A MPRIP OGA SUPT6H BLTP1 PLEKHH2 MBTPS1 CPT1C BCL11B MYO10 HSP90AA1 OAS1 CSPP1 ATP2B1 AUP1 PSMB1 EIF4B FEM1A RNF111 SEC23IP KLHL12 PARP1 GUSB GNAI2 NDUFS2 PHF20L1 ACAD10 TM9SF2 PRAMEF13 SEMA4A KIAA0930 TJP2 TENT5C ANXA1 EIF3C XPO6 MT-CO2
